Paper: PMC11234099
Gene lists read by software from the paper's tables and supplementary files (Rummagene). Names were converted to human gene symbols, whatever the organism studied; row order is not kept.

Column: mmc11.xlsx-Supplementary_Table_13-gene
Genes (48): ABCA1 ABCB11 ABCG8 AFF1 AHSG ALDH1A2 APOC2 APOE ASAP3 BRWD1 CD300LG CETP CLCNKB DOCK7 ELOVL6 FGF21 FRK GAS6 GCK HNF1A HNF4A HPR JMJD1C KDF1 LIPC LIPG MACF1 MAU2 MLXIPL NAT2 NTAN1 NYNRIN PEMT PINX1 PLCB3 PNPLA3 PPP6R2 PRKAG3 RFLNA RGS12 SCGB2A1 SIK3 SLC22A1 SLC22A4 SNX17 STAC3 TBKBP1 TECTB

Column: mmc11.xlsx-Supplementary_Table_14-gene
Genes (66): A1CF ABCA1 ACSS2 ADAM15 ADCY5 AIRE AKR1A1 AKR1C4 ALDH1A2 ANKDD1B ANKS1A APOC3 APOE APOH ARHGAP10 ARHGEF3 ARL15 BCL11A BCL3 CCND2 CETP CHLSN COBLL1 DHODH DPEP1 ELL EYA4 FADS2 FCGRT GCK GFI1B GSC2 HBS1L HNF1A HNF4A JMJD1C LDLR LIPC LIPG MAFF MLXIP MLXIPL NADK2 NLRP3 ORM1 PIP5K1B PLCB1 PNPLA3 PPP4R4 RGS12 RHOBTB2 SCARB1 SERPINA1 SHROOM3 SLC13A5 SLC2A4 SNX17 SPI1 TFDP2 TNFRSF13B VTN WDR72 WWP2 ZCCHC2 ZFHX3 ZNF19
